Gene lists read by software from the paper's tables and supplementary files (Rummagene). Names were converted to human gene symbols, whatever the organism studied; row order is not kept.

Genes (6): CDCA5, CTCF, NIPBL, STAG1, STAG2, WAPL
Column: elife-46269.nxml--Unnamed_0
Caption: of the median protein of interest: free mEGFP CPM ratios was 1 ± 0.3, **Appendix 1—table 4**  Ratio of counts per molecule of EGFP-tagged proteins and monomeric mEGFP.Distributions were estimated by bootstrapping the experimental measurements (100,000 repetitions with replacement). Data are tabulated as the median; the 68% interval of the distribution is listed in bracketsProteinSCC1STAG1STAG2NIPBLWAPLSORORINCTCF

Genes (354): ACTB, ACTBL2, ACTC1, ACTL6A, ACTN1, ACTN4, ADAR, ADNP, AHNAK, ALYREF, ANXA2, ANXA6, AP2B1, ARID2, AURKB, BASP1, BAZ1B, BRIX1, C19orf53, CALD1, CAPRIN1, CAPZB, CBX1, CBX5, CCAR1, CCDC137, CCDC59, CCDC86, CD2BP2, CD59, CDC5L, CDCA8, CDK9, CENPV, CEP72, CFL1, CHD4, CHERP, CHTOP, CLTC, CORO1B, CORO1C, CPS1, CSRP2, CYCS, DARS1, DBN1, DCAF13, DCD, DDB1, DDX17, DDX18, DDX21, DDX3X, DDX5, DHX15, DHX9, DKC1, DNAJA1, DNAJA2, DYNLL1, EEF1A1, EFTUD2, EHMT1, EIF3A, EIF3B, EIF4G1, EPRS1, ERH, FAU, FBL, FLG2, FLII, FLNA, FLNB, FUS, FXR2, G3BP1, GAR1, GLYR1, GNAI2, GNB2, GNG12, GNL3, GPHN, H1-10, H1-2, H1-5, H2AC21, H2AZ1, H2BC11, H2BC12, HADHA, HDAC1, HDAC2, HMG20A, HNRNPA1, HNRNPA2B1, HNRNPAB, HNRNPC, HNRNPD, HNRNPF, HNRNPH1, HNRNPK, HNRNPL, HNRNPM, HNRNPR, HNRNPU, HNRNPUL2, HP1BP3, HRNR, HSP90AA1, HSP90AB1, HSPA5, HSPA8, HSPA9, HSPD1, IARS1, IK, ILF2, ILF3, INCENP, IQGAP1, ISG20L2, KDM2A, KHDRBS1, KIF4B, KPNA2, KRT1, KRT10, KRT14, KRT16, KRT17, KRT2, KRT4, KRT5, KRT6A, KRT7, KRT73, KRT8, KRT9, LARP7, LARS1, LDHA, LDHB, LIMA1, LIMCH1, LMO7, LUC7L2, LYAR, MACROH2A1, MAP7, MATR3, MKI67, MOCOS, MPRIP, MYBBP1A, MYH10, MYH9, MYL6, MYL6B, MYL9, MYO1B, MYO1C, MYO5A, MYO6, NCAPH, NEXN, NHP2, NOLC1, NONO, NOP16, NOP2, NOP56, NOP58, NPM1, NPM3, NT5C2, NUCLEOLIN, NUMA1, OGDH, PABPC1, PABPC4, PABPN1, PARP1, PBRM1, PCMT1, PCMTD1, PCMTD2, PDCD11, PDS5A, PDS5B, PHF14, PHIP, PLEC, POLR2C, PPP1CA, PRKDC, PRPF6, PRPF8, PSME3, RAD21, RAI14, RALY, RARS1, RBBP4, RBBP7, RBM10, RBM15, RBM17, RBM28, RBM39, RBM5, RBMX, RPL10, RPL10A, RPL11, RPL12, RPL13, RPL13A, RPL14, RPL15, RPL17, RPL18, RPL18A, RPL21, RPL22, RPL23, RPL23A, RPL24, RPL26, RPL27, RPL27A, RPL28, RPL29, RPL3, RPL30, RPL31, RPL32, RPL34, RPL35A, RPL36, RPL36A, RPL37A, RPL38, RPL4, RPL5, RPL6, RPL7, RPL7A, RPL8, RPL9, RPLP0, RPLP1, RPLP2, RPS10, RPS11, RPS12, RPS13, RPS14, RPS15A, RPS16, RPS18, RPS19, RPS2, RPS20, RPS21, RPS23, RPS24, RPS25, RPS28, RPS3, RPS3A, RPS4X, RPS5, RPS6, RPS7, RPS8, RPS9, RPSA, RRP1B, RRP36, RRP7A, RSF1, RSL1D1, RUVBL1, RUVBL2, S100A8, SAFB, SAFB2, SART1, SERBP1, SF3A1, SF3A3, SF3B1, SF3B2, SF3B3, SF3B5, SLK, SMARCA1, SMARCA4, SMARCA5, SMC1A, SMC2, SMC3, SMC4, SMU1, SNRNP200, SNRNP40, SNRPB, SNRPC, SNRPD1, SNRPD2, SNRPD3, SPTAN1, SPTBN1, SPTBN2, SRSF1, SRSF3, SRSF9, SSRP1, STAG1, STAG2, SUPT16H, SUPT6H, SYNCRIP, TBL3, TIMP3, TMOD3, TOP2A, TOP2B, TPM1, TPM2, TPM3, TPM4, TRMT1, TUBA1B, TUBB, TUBB4B, TXN, U2AF2, U2SURP, UBA52, USP25, USP36, UTP15, UTP18, VIM, WDR3, WDR36, WTAP, XRCC6, YBX1, YWHAG
Column: elife-46269-fig1-data1.xlsx-Experiment_1-Gene_ID
Caption: H2B, H2A and macroH2A1 were strongly increased in chromatin extracts. For source data, see **Figure 1—source data 1**  The Microsoft Excel file lists all proteins identified by LC-MS in the SCC1 immunoprecipitations used to determine cohesin stoichiometry (Figure 1—figure supplements 3 and 4)

Genes (245): ACTB, ACTBL2, ACTC1, ACTL6A, AHCTF1, ALYREF, ARGLU1, AURKB, BANF1, BAZ1B, BCLAF1, C19orf53, CALML3, CBX1, CBX5, CCDC137, CCDC59, CCDC86, CCNT1, CCP110, CDCA8, CDK9, CDR2L, CENPV, CEP72, CEP97, CHTOP, CLTC, CUL4A, CUL5, CYCS, DDB1, DDX18, DDX21, DDX31, DDX39B, DDX3X, DDX5, DHX15, DHX9, DNAJA2, DUSP11, EEF1A1, EIF4G1, ERH, FAU, FBL, FUS, GAR1, GLYR1, GOLGB1, GPHN, H1-10, H1-2, H1-5, H2AC21, H2AZ1, H2BC11, H2BC12, HERC1, HEXIM1, HNRNPA0, HNRNPA1, HNRNPA2B1, HNRNPA3, HNRNPAB, HNRNPC, HNRNPD, HNRNPF, HNRNPH1, HNRNPK, HNRNPL, HNRNPM, HNRNPR, HNRNPU, HNRNPUL2, HP1BP3, HSPA5, HSPA8, HSPA9, HSPD1, ILF2, ILF3, INCENP, IPO5, ISG20L2, KIF20A, KIF22, KPNA2, KRT1, KRT10, KRT16, KRT2, KRT6A, KRT73, KRT9, LARP7, LDHA, LSM14A, MACROH2A1, MAP7, MATR3, MCM3, MCM5, MKI67, MOCOS, MTA1, MYBBP1A, MYH9, MYL6, NOP16, NOP56, NOP58, NPM1, NSD1, NUCLEOLIN, NUMA1, NUSAP1, OGDH, PABPC1, PABPN1, PARP1, PCBP1, PCMT1, PCMTD1, PCMTD2, PDCD11, PDS5A, PDS5B, PHF14, PHIP, PRKDC, PRP4K, PTGS2, RAD21, RALY, RBBP4, RBBP7, RBM39, RBMX, RFC1, RPL10, RPL10A, RPL11, RPL12, RPL13, RPL13A, RPL14, RPL17, RPL18, RPL18A, RPL21, RPL22, RPL23, RPL23A, RPL24, RPL26, RPL27, RPL27A, RPL29, RPL3, RPL30, RPL32, RPL34, RPL35, RPL36, RPL36A, RPL36AL, RPL37A, RPL38, RPL4, RPL6, RPL7, RPL7A, RPL8, RPL9, RPLP0, RPS10, RPS11, RPS13, RPS14, RPS16, RPS18, RPS19BP1, RPS23, RPS24, RPS25, RPS27A, RPS28, RPS29, RPS3A, RPS4X, RPS5, RPS6, RPS7, RPS8, RPS9, RRP36, RSF1, RSL1D1, RUVBL1, RUVBL2, SAFB, SAFB2, SCAF11, SDF4, SMARCA1, SMARCA5, SMC1A, SMC3, SNRPB, SNRPD2, SNRPD3, SPATA24, SRCAP, SRP14, SSRP1, STAG1, STAG2, STAT1, SUB1, SUPT16H, SYNCRIP, TCOF1, THRAP3, TIMP3, TOP2A, TOP2B, TPM3, TRIOBP, TRMT1, TSLIG3B, TUBA1B, TUBB, TXN, UBAP2L, USP25, VIM, WDR3, XRN2, YBX1, ZMYND11, ZNF280C, ZNF326, ZNF574
Column: elife-46269-fig1-data1.xlsx-Experiment_2-Gene_ID

Paper: PMC6606026
